Paper: PMC11448277
Source: Rummagene, which extracts columns of genes from supplementary tables. Genes are given as human symbols even where the study used another organism, and not in the table's order.

Column: jitc-12-9-s001.docx-6-Lung_Cancer_panel
Genes (5): ALK, CDKN2A, BRAF, AKT1, ABL1

Column: jitc-12-9-s001.docx-6-Lung_Cancer_panel_1
Genes (5): ERBB2, FGFR1, FGFR2, CTNNB1, EGFR

Column: jitc-12-9-s001.docx-6-
Genes (5): KIT, FGFR3, JAK2, IDH2, IDH1

Column: jitc-12-9-s001.docx-6-2
Genes (5): NRAS, RB1, PIK3CA, RET, RIT1
